Paper: PMC7780012
Gene lists read by software from the paper's tables and supplementary files (Rummagene). Names were converted to human gene symbols, whatever the organism studied; row order is not kept.

Column: CAS-112-465-s007.xlsx-Sheet1-Unnamed_4
Caption: both methods (Figure 5A). Detailed information on these neoantigen candidates is shown in Table **S5**  Table S5  Click here for additional data file
Genes (198): ABCA1, ABL2, ACVR1B, AGO2, AKT1, ANXA7, AP2B1, AQR, ARFGEF2, ARHGAP15, ARHGDIB, ASPH, ASS1, ATRIP, BCAR3, BCL9L, BMP7, BRF1, C3AR1, C5orf15, CAPN8, CCDC80, CCT6A, CDAN1, CES1, CFAP53, CHADL, CHST14, COLEC12, COX14, COX6A1, CPT2, CR2, CRIM1, CSRNP2, CXCL16, DBN1, DDR1, DDR2, DERL3, DES, DIO2, DNAAF2, DNMT1, DNMT3B, DOHH, DUSP7, DYNC2I1, EGFL7, EIF4G2, ENTPD4, ERBB2, FARP2, FBLN5, FBXL4, FBXL6, FOSL2, FOXA1, FOXP4, GAB2, GCNT1, GGA3, GLE1, GOLGA3, GORASP2, GOSR1, GPAA1, GPSM2, GSDMD, GSK3A, HABP4, HACD3, HDGFL3, HEXIM2, HK2, HMGB2, HNRNPA2B1, HOXD10, HPS6, IFNGR1, INPP5B, INTU, IQGAP1, ITGA7, ITM2C, IWS1, JMJD7, KMT2C, KSR1, LDB3, LOX, LPGAT1, LRRN2, MAGED1, MARK1, MFGE8, MLPH, MORC2, MPZL1, MRC2, MRPL32, MSH3, MSN, MT-CO1, MT-CYB, MT-ND1, MT-ND2, MX2, MYO5C, NCAPG2, NET1, NFIB, NIBAN2, NIF3L1, NUDCD1, NUTM2A, OPA1, OPLAH, PACS2, PARG, PCGF3, PGM2, PHGDH, PIK3CG, PLCD4, PNKD, POM121, PPP2R5A, PRC1, PRKDC, PROB1, PRRX1, PSMD3, PTPN23, PTPRK, RAC3, RALGAPB, RAP1B, RASIP1, RASSF1, RHPN1, RIN2, RNF10, RTF1, S100A13, SCP2, SDHA, SH3BGRL, SKI, SLC8B1, SLC9A4, SMARCA4, SMG1, SMG9, SOD3, SRPK3, SULF2, SUPT6H, SVIL, TAF8, TATDN3, TBX3, TCF7, TGIF2, TIE1, TLR10, TMEM134, TOM1, TP53, TPX2, TRAPPC8, TRIB1, TRIM65, TROAP, TRPS1, TTC14, TTC39A, UBTF, UNC5A, USP4, VAV3, VWF, WASHC3, WNK1, WNK2, WNT7B, XBP1, ZBTB34, ZBTB4, ZFP28, ZNF135, ZNF211, ZNF222, ZNF282, ZNF292, ZNF362, ZNF426, ZNF784

Column: CAS-112-465-s007.xlsx-Sheet1-Unnamed_5
Caption: both methods (Figure 5A). Detailed information on these neoantigen candidates is shown in Table **S5**  Table S5  Click here for additional data file
Genes (196): ABCA1, ABL2, ACVR1B, AGO2, AKT1, ANXA7, AP2B1, AQR, ARFGEF2, ARHGAP15, ARHGDIB, ASPH, ASS1, ATRIP, BCAR3, BCL9L, BMP7, BRF1, C3AR1, C5orf15, CAPN8, CCDC80, CCT6A, CDAN1, CES1, CFAP53, CHADL, CHST14, COLEC12, COX14, COX6A1, CPT2, CR2, CRIM1, CSRNP2, CXCL16, DBN1, DDR1, DDR2, DERL3, DES, DIO2, DNAAF2, DNMT1, DNMT3B, DOHH, DUSP7, DYNC2I1, EGFL7, EIF4G2, ENTPD4, ERBB2, FARP2, FBLN5, FBXL4, FBXL6, FOSL2, FOXA1, FOXP4, GAB2, GCNT1, GGA3, GLE1, GOLGA3, GORASP2, GOSR1, GPAA1, GPSM2, GSDMD, GSK3A, HABP4, HACD3, HDGFL3, HEXIM2, HK2, HMGB2, HNRNPA2B1, HOXD10, HPS6, IFNGR1, IFT70B, INPP5B, INTU, IQGAP1, ITGA7, ITM2C, IWS1, JMJD7, KMT2C, KSR1, LDB3, LOX, LPGAT1, LRRN2, MAGED1, MARK1, MFGE8, MLPH, MORC2, MPZL1, MRC2, MRPL32, MSH3, MSN, MX2, MYO5C, NCAPG2, NET1, NFIB, NIBAN2, NIF3L1, NUDCD1, NUTM2A, OPA1, OPLAH, PACS2, PARG, PCGF3, PGM2, PHGDH, PIK3CG, PLCD4, PNKD, POM121, PPP2R5A, PRC1, PRKDC, PROB1, PRRX1, PSMD3, PTPN23, PTPRK, RAC3, RALGAPB, RAP1B, RASIP1, RASSF1, RHPN1, RIN2, RNF10, RTF1, S100A13, SCP2, SDHA, SH3BGRL, SKI, SLC8B1, SLC9A4, SMARCA4, SMG1, SMG9, SOD3, SRPK3, SULF2, SUPT6H, SVIL, TAF8, TAFAZZIN, TATDN3, TBX3, TCF7, TGIF2, TIE1, TLR10, TMEM134, TOM1, TP53, TPX2, TRAPPC8, TRIB1, TRIM65, TROAP, TRPS1, TTC14, TTC39A, UBTF, UNC5A, USP4, VAV3, VWF, WASHC3, WNK1, WNK2, WNT7B, XBP1, ZBTB34, ZBTB4, ZFP28, ZNF135, ZNF211, ZNF222, ZNF282, ZNF292, ZNF362, ZNF426, ZNF784
